Paper: PMC9744619
Source: Rummagene, which extracts columns of genes from supplementary tables. Genes are given as human symbols even where the study used another organism, and not in the table's order.

Column: 7724220.f1.docx-0-Gene
Caption: Supplementary Table 1: the 114 DE immune genes screened with univariate Cox regression and Kaplan-Meier analyses. Supplementary Table 2: evaluate the prognostic model by mutation genes of FLT3-ITD, WT1, CEBPA, and NPM1  Click here for additional data file
Genes (114): APOA1, APOBEC3H, BAIAP2L1, BMP2, BMPR1B, BST2, CALCOCO2, CALR, CD200, CETP, CNOT8, CTSS, CXCL3, CXCL5, DAGLB, DHCR24, DUOX1, DUSP10, ECSIT, ELANE, ELF1, ELN, FGF2, FGFR1, FLT4, FSTL1, FYN, GDF1, GDF11, GLI1, GPI, HDAC11, HGF, HSPA14, IFI6, IL12RB2, IL1R1, IL33R, IL5RA, IL7, ILF3, IRF1, ITGB3, KLK1, KLRK1, LST1, MAPKAPK2, MIA, MICB, MMP7, MPO, MSTN, NCR2, NEO1, NFAT5, NGFR, NLRP7, NOD1, NPR3, NR2C1, NR5A2, NRTN, NTN1, NUMBL, NXN, PCBP2, PDGFC, PDIA3, PDK1, PF4, PGLYRP2, PKLR, PRDX1, PSEN2, PSMD4, PSME2, PTH2R, RANBP9, RARB, RBP5, RELB, RIPK2, ROBO3, RORB, S100P, S100Z, SEMA3A, SEMA4G, SEMA5B, SERPING1, SIAH1, SMAD6, SNCA, SOCS2, SOCS5, STAT5A, STING1, SYP, TLR5, TLR9, TMSB15B, TPM2, TPP2, TPSB2, TRH, TRIM13, TRIM47, TRPC4AP, TSLP, UCN, UMODL1, VEGFA, VEGFC, VLDLR
